Paper: PMC12865287
Gene lists read by software from the paper's tables and supplementary files (Rummagene). Names were converted to human gene symbols, whatever the organism studied; row order is not kept.

Column: fmj-12-040-s001.pdf-8-BAZ1B
Genes (5): ETAA1 PLRG1 PRIM2 SMARCAL1 ZRANB3

Column: fmj-12-040-s001.pdf-9-ACTB
Genes (30): AICDA ARB2A ARID4B ASIP ATR BAP1 BCL7A BICRAL BRD1 BRPF3 CBX3 CDY2A CENPN CHAF1A CHD4 CHEK1 CREBBP DAXX DDX4 DNMT1 DPF3 EEF1AKMT1 EOMES ERCC6L EZH1 FBLL1 GATAD1 GRWD1 H1-10 H1-8

Column: fmj-12-040-s001.pdf-9-ACTL6A
Genes (27): ALKBH4 ARRB1 ATF2 ATRX BAZ1A BCL7B BMI1 BRD2 BTAF1 CDK1 CDYL CENPP CHAF1B CHD5 CREBZF DCAF1 DEK DNMT3A DPPA3 EEF1AKMT2 EP300 ERCC6L2 EZH2 FBXL19 GATAD2A GSK3A H1-2

Column: fmj-12-040-s001.pdf-9-ACTL6B
Genes (30): ANP32B ARID1A ASF1A ATF7IP AURKA BAZ1B BCL7C BPTF BRD7 BUB1 CDK2 CECR2 CENPV CHD1 CHD6 CHRAC1 CTCF DCAF13 DIRAS3 DNMT3L DPY30 EEF1AKMT3 EP400 ESR1 EZHIP FOXA1 GATAD2B GTF2B H1-3 H2AB1

Column: fmj-12-040-s001.pdf-9-ACTR5
Genes (28): ANTKMT ARID1B ASF1B ATF7IP2 AXIN1 BAZ2A BCOR BRCA1 BRD9 C6orf89 CDK9 CENPW CHD1L CHD7 CHTOP CTCFL DDB1 DMAP1 DOT1L DTX3L EEF2KMT EPC1 EYA1 FOXP3 GLMN GTF3C4 H1-4 H2AB2

Column: fmj-12-040-s001.pdf-9-ACTR6
Genes (30): APLF ARID2 ASH1L ATM BABAM1 BAZ2B BEND3 BRCA2 BRDT CABIN1 CDKN1C CENPA CFDP1 CHD2 CHD8 CLOCK CTR9 DDX21 DMRTC2 DPF1 DYRK1A EHMT1 EPOP EYA2 FAM47E GATA3 GLYR1 H1-0 H1-5 H2AC1

Column: fmj-12-040-s001.pdf-9-ACTR8
Genes (28): APOBEC1 ARID4A ASH2L ATPSCKMT BAHD1 BCL6 BICRA BRCC3 BRPF1 CARM1 CDY1 CENPI CGGBP1 CHD3 CHD9 COPRS DDX23 DNAJC9 DPF2 EED EHMT2 ERCC6 EYA3 FBL GPX1 H1-1 H1-6 H2AC11

Column: fmj-12-040-s001.pdf-10-H2AC12
Genes (34): H2AC4 H2AX H2BC13 H2BC9 H4C7 HDAC10 HDAC6 HDGFL2 HJURP HNRNPC IFI16 INO80B IWS1 JMJD1C KAT6A KDM2A KDM4C KDM5C KMT2E L3MBTL3 LMNB2 MAP3K7 MBD3L2 MCM3AP METTL21A MIER2 MTA2 MYD88 NAA60 NFE2 NPM1 NSD3 OIP5 PAXIP1

Column: fmj-12-040-s001.pdf-10-H2AC14
Genes (35): H2AC6 H2AZ1 H2BC14 H3-3A HASPIN HDAC11 HDAC7 HDGFL3 HLTF HNRNPU IGF2 INO80C JADE1 JMJD6 KAT6B KDM2B KDM4D KDM5D KLF2 KMT5A LOXL2 MBD2 MBD3L2B MCRS1 METTL22 MIER3 MPHOSPH8 MTA3 MYOCD NAP1L1 NASP NFKBIZ NPM2 PADI2 PBRM1

Column: fmj-12-040-s001.pdf-10-H2AC18
Genes (35): H2AC7 H2AZ2 H2BC15 H3-4 HAT1 HDAC2 HDAC8 HELLS HMGA1 HP1BP3 ING3 INO80D JADE2 KAT14 KAT7 KDM3A KDM4E KDM6A KMT2A KMT5B LHX2 LRIF1 MBD3L3 MEAF6 METTL23 MIS18A MTF2 MYSM1 NAP1L2 NCOA1 NFRKB NPM3 NTMT1 PADI4 PCGF1

Column: fmj-12-040-s001.pdf-10-H2AC20
Genes (36): H2AJ H2BC1 H2BC17 H3C1 HCFC1 HDAC3 HDAC9 HEMK2 HIPK2 HMGA2 HPF1 ING4 INO80E JAK2 KAT2A KAT8 KDM3B KDM4F KDM6B KMT2B KMT5C LIN54 MACROH2A1 MBD3 MBD3L4 MECOM METTL3 MORC1 MSL1 MTHFR NAP1L3 NCOA3 NIBAN2 NRDE2 PAK1 PCGF2

Column: fmj-12-040-s001.pdf-10-H2AC21
Genes (36): H2AL3 H2BC10 H2BC21 H3C13 HCFC2 HDAC4 HDGF HIPK4 HMGB1 HR INO80 IRF4 JARID2 KAT2B KDM1A KDM4A KDM5A KDM7A KMT2C KPNA7 LMNA MACROH2A2 MBD3L5 MECP2 METTL4 MORC2 MSL3 MYBBP1A NAA40 NAP1L4 NDN NIPBL NSD1 NUDT5 PARP2 PCGF3

Column: fmj-12-040-s001.pdf-10-H2AC25
Genes (34): H2AP H2BC11 H2BC3 H4C1 HDAC1 HDAC5 HDGFL1 HIRA HMGB2 HUWE1 ITGB3BP JDP2 KAT5 KDM1B KDM4B KDM5B KDM8 KMT2D L3MBTL1 LMNB1 MAEL MBD3L1 MCM2 MEN1 MIER1 MTA1 MYC NAA50 NAP1L5 NFAT5 NOC2L NSD2 PAX6 PCGF5

Column: fmj-12-040-s001.pdf-11-PCGF6
Genes (37): PHF1 PICK1 POLE3 PRDM2 PRKAA1 PRMT2 PWWP2A RBBP4 RERE RIOX2 RPS6KA4 RUVBL1 SART3 SETBP1 SETD5 SF3B1 SIRT2 SLFN11 SMARCAL1 SMARCD3 SMYD5 SRCAP SUPT16H SUZ12 TAF6L TDG TP63 TRMT112 TSPY4 TSPYL5 UBR2 USP16 USP51 WAC YY1 ZNF274 ZNHIT1

Column: fmj-12-040-s001.pdf-11-PCID2
Genes (37): PHF10 PIH1D1 PPHLN1 PRDM6 PRKAA2 PRMT5 PWWP2B RBBP5 RESF1 RLIM RPS6KA5 RUVBL2 SATB1 SETD1A SETD7 SFPQ SIRT3 SMARCA1 SMARCB1 SMARCE1 SNAI1 SRPK2 SUPT4H1 TADA2A TAF9 TDRD9 TPR TSPY1 TSPY8 TSPYL6 UBR5 USP21 USP7 WBP2 ZBTB1 ZNF304 ZRANB3

Column: fmj-12-040-s001.pdf-11-PER1
Genes (37): PHF19 PIK3CA PPM1D PRDM7 PRKCA PRMT6 RAD54B RBBP7 REST RNF168 RRP8 RYBP SATB2 SETD1B SETDB1 SGF29 SIRT4 SMARCA2 SMARCC1 SMCHD1 SOX9 SS18 SUPT5H TADA2B TASOR TET1 TFPT TRIM27 TSPY10 TSPY9 TTF2 UCHL5 USP22 UTY WDR5 ZBTB7A ZNF335

Column: fmj-12-040-s001.pdf-11-PER2
Genes (36): PHF2 PIWIL1 PRDM13 PRDM8 PRKCB PRMT7 RAD54L RBM14 RIF1 RNF2 RSBN1 SCMH1 SETD2 SETDB2 SHPRH SIRT6 SMARCA4 SMARCC2 SMYD1 SPHK2 SSRP1 SUPT6H TAF1 TASOR2 TET3 TGM2 TRIM28 TSPY2 TSPYL1 TTLL12 UHRF1 USP3 VCPKMT YEATS2 ZDBF2 ZNF445

Column: fmj-12-040-s001.pdf-11-PHB1
Genes (36): PHF8 PIWIL2 PRDM14 PRDM9 PRKDC PRMT8 RAD54L2 RBM15 RING1 RNF20 RSF1 SAMD1 SDR16C5 SETD3 SETMAR SIN3A SIRT7 SMARCA5 SMARCD1 SMYD2 SPI1 STPG4 SUV39H1 TAF10 TASP1 TEX15 TNP1 TRIM37 TSPYL2 UBE2A UIMC1 USP36 VPS72 YEATS4 ZFP57 ZNF827

Column: fmj-12-040-s001.pdf-11-PHC1
Genes (35): PKN1 PRDM16 PRIMPOL PRMT1 PSIP1 RB1 RBM15B RIOX1 RNF8 SAMD7 SET SETD4 SETSIP SIRT1 SKP1 SMARCAD1 SMARCD2 SMYD3 SPTY2D1 SUDS3 SUV39H2 TAF1L TBR1 TFAP2C TP53 TRIP12 TSPY3 TSPYL4 UBN1 USP15 USP49 VRK1 YTHDC1 ZMPSTE24 ZNFX1
